Gene lists read by software from the paper's tables and supplementary files (Rummagene). Names were converted to human gene symbols, whatever the organism studied; row order is not kept.

Genes (16): CALCA, CCL2, CCL5, CXCL9, IL10, IL13, IL15, IL17A, IL18, IL2, IL3, IL4, IL5, IL6, LIF, VEGFA
Column: NIHMS845418-supplement-1.pdf-5-FOLD
Caption: a range of C57BL/6 rodents with different immune knockout or targeted perturbation/depletion states (see **online Methods**)

Paper: PMC5445003
